Paper: PMC12493174
Source: Rummagene, which extracts columns of genes from supplementary tables. Genes are given as human symbols even where the study used another organism, and not in the table's order.

Column: ebc-EBC20253027.nxml-Table_1-Organ
Genes (18): SYVN1, BFAR, PRKN, PELI1, TRIM31, TRIM39, TRIM21, FBXL8, RNF111, STUB1, WWP2, SPOP, NEDD4L, NEDD4, HUWE1, TRIM65, AREL1, SMURF2

Column: ebc-EBC20253027.nxml-Table_1-E3_ubiquitin_ligase
Genes (16): NOX4, SMURF2, PDE4B, TRIM72, RACK1, DVL2, NUDT21, PARP1, PRDX3, MAP3K7, MFN2, PIAS4, PNPLA3, SMAD7, EGFR, SNAI1
